Paper: PMC13815374
Source: Rummagene, which extracts columns of genes from supplementary tables. Genes are given as human symbols even where the study used another organism, and not in the table's order.

Column: v1.xml-Table_2-Gene
Genes (30): AIFM1, CACNA1A, DHTKD1, EGR2, FBLN5, FGD4, GARS1, GDAP1, IQSEC2, KMT2C, LITAF, MED25, MFN2, MORC2, MPZ, NAGLU, NDRG1, NEFL, OPA1, PMP22, POLG, PRX, RETREG1, SATB2, SBF1, SBF2, SH3TC2, TRIO, TRPV4, TTR

Column: mmc1.docx-0-Gene
Genes (49): AIFM1, ALS2, ATM, ATXN1, ATXN2, ATXN3, ATXN7, CACNA1A, CAV3, CHRNE, CLCN1, COL6A2, COL6A3, CREBBP, DHTKD1, EGR2, EPHB4, FBLN5, FGD4, FXN, GARS1, GDAP1, IQSEC2, KCNC3, KMT2C, LITAF, MED25, MFN2, MORC2, MPZ, NAGLU, NDRG1, NEFL, OPA1, PMP22, POLG, PRX, PYGM, RETREG1, SATB2, SBF1, SBF2, SH3TC2, SPTLC2, TRIO, TRPV4, TTN, TTR, ZFYVE26
